Source: Rummagene, which extracts columns of genes from supplementary tables. Genes are given as human symbols even where the study used another organism, and not in the table's order.

Genes (458): AAAS, ADAR, AGO2, AHCTF1, AKAP8, AKAP8L, ALKBH5, ALYREF, ANXA11, APOA1, APOC3, ARIH1, ARL6IP4, ATF7IP, ATXN2, ATXN2L, AZI2, BCAS2, BCLAF1, BEND3, BIRC5, BLM, BRD2, BRD3, BRD4, BYSL, CAPRIN1, CARHSP1, CBFA2T3, CBX1, CBX2, CBX3, CBX4, CBX5, CCAR1, CCAR2, CCNL1, CCNL2, CCNT1, CD2BP2, CDC5L, CDC7, CDCA8, CDK12, CDK7, CDK9, CDSN, CEP85, CHD7, CHMP1A, CHTOP, CIRBP, CLK2, CLNS1A, CNOT1, COIL, CPSF6, CPSF7, CRNKL1, CSE1L, CSNK1A1, CSNK2A1, CSNK2A2, CSNK2B, CSTB, CSTF2, CSTF2T, CTBP2, CWC22, CXXC1, DAXX, DAZAP1, DCAF13, DDX17, DDX18, DDX21, DDX27, DDX31, DDX3X, DDX4, DDX46, DDX47, DDX5, DDX6, DGCR8, DHX36, DHX9, DIMT1, DKC1, DNAJB1, DNAJC21, DROSHA, DYNLL1, DYNLL2, EBNA1BP2, EDC3, EDC4, EEF1A1, EFHD2, EFTUD2, EIF2A, EIF3A, EIF4A3, EIF4E, EIF4G1, EIF4G2, ELAVL1, ELF2, ELL, EMG1, ENY2, EWSR1, EXOSC1, EXOSC3, EXOSC4, EXOSC5, EXOSC7, EXOSC9, FBL, FEN1, FKBP15, FLG, FMR1, FRG1, FTL, FTSJ3, FUS, FXR1, FYN, G3BP1, G3BP2, GATAD2A, GATAD2B, GLE1, GNL2, GNL3, GNL3L, GOLGA2, GRB2, GSN, GTF2H1, GTPBP4, H1-4, H2AC11, H2AC17, H3C1, H3C12, H3C2, HEATR1, HNRNPA0, HNRNPA1, HNRNPA1L2, HNRNPA2B1, HNRNPA3, HNRNPAB, HNRNPDL, HNRNPF, HNRNPH1, HNRNPH2, HNRNPH3, HNRNPK, HNRNPL, HNRNPR, HNRNPU, HNRNPUL1, HSF1, HSPA1A, HSPA4, HSPA8, HSPB1, IGF2BP1, ILF3, IMP3, IMP4, INCENP, INTS4, INTS5, INTS9, ISG20L2, KDM2B, KDM6A, KEAP1, KHDRBS1, KIF2C, KPNB1, LARP4, LAS1L, LEMD2, LGALS7, LIG1, LIN28B, LMNA, LSM1, LSM14A, LSM3, LSM4, LSM6, LSM7, LTF, LUC7L3, LYAR, LYZ, MAGOH, MATR3, MDC1, MEAF6, MECP2, MED1, MED14, MED15, MED16, MED17, MED4, METTL3, METTL5, MIS12, MKI67, MORC3, MOV10, MPHOSPH10, MRTO4, MSH6, MYC, NAT10, NBN, NCBP1, NCBP2, NEFH, NF1, NGDN, NIP7, NOL11, NOL7, NOL8, NOL9, NOLC1, NOM1, NONO, NOP10, NOP56, NPM1, NR3C1, NUDT21, NUFIP2, NUP107, NUP133, NUP153, NUP160, NUP205, NUP50, NUP85, NUP93, NUP98, NUSAP1, NUTF2, NVL, NXF1, OLA1, P4HB, PA2G4, PABPC1, PABPN1, PARN, PCM1, PCNA, PELP1, PHF2, PIAS1, PIAS4, PIN1, PLK1, PLRG1, PML, PNO1, POLR1B, POLR1E, POLR1G, POLR2A, POLR2B, POLR2C, POLR2E, POLR2J, POLR3A, POLR3B, POLR3D, POLR3E, POLR3F, POLR3G, PPID, PPIG, PPIH, PPP1CB, PPP1CC, PQBP1, PRC1, PRMT6, PRP4K, PRPF31, PRPF6, PSMC3IP, PSPC1, PTPN11, PTPN23, PUM1, PWP1, PYM1, RACK1, RAD23B, RAN, RANBP2, RBBP4, RBM12, RBM12B, RBM14, RBM15, RBM19, RBM28, RBM3, RBM4B, RBM6, RBM7, RBM8A, RBMX, RELA, RING1, RIPK1, RNF113A, RNF2, RNF40, RO60, RPA1, RPA2, RPF2, RPL11, RPL23A, RPL5, RPS10, RPS19BP1, RPS3, RREB1, RRN3, RRP1, RRP1B, RRP36, RSL1D1, RUVBL2, S100A8, S100A9, SAFB, SAFB2, SAP18, SART3, SASS6, SDAD1, SENP2, SENP3, SENP5, SETD1A, SF3A2, SF3B1, SF3B2, SFPQ, SGO1, SIN3A, SIRT1, SLC3A2, SMARCA2, SMARCA4, SMARCD1, SMARCE1, SMC5, SMC6, SNRNP70, SNRPA, SNRPB, SNRPB2, SNRPC, SNU13, SOD1, SP1, SP100, SQSTM1, SRP54, SRRM1, SRRM2, SRSF1, SRSF10, SRSF2, SRSF3, SRSF4, SRSF6, SSRP1, SUMO1, SURF6, SUV39H1, TAF15, TARDBP, TBP, TCOF1, TERF2, TEX10, THRAP3, TIA1, TIAL1, TIMM50, TJP1, TJP2, TNPO1, TOE1, TOP1, TOP2A, TP53BP1, TPI1, TPR, TRA2B, TRIM28, TRIM33, TSLIG3A, TUBA1A, U2AF1, U2AF2, UBA52, UBAP2L, UBE2I, UBE3A, UBQLN2, UBTF, USP36, USP7, UTP4, UTP6, VCP, VTN, WBP4, WDR12, WDR18, WDR36, WDR43, WDR46, WDR74, WRN, WT1, WTAP, XRN2, YTHDC1, YTHDF1, YTHDF2, YTHDF3, YY1, YY1AP1, ZC3H14, ZCCHC17, ZHX1, ZNF207, ZNF326, ZNF385A, ZNF451, ZNF638
Column: 13059_2021_2456_MOESM3_ESM.xlsx-annotations-Gene
Caption: we examined the relation between AICAP and protein’s involvement in biomolecular condensates (Additional file **3**)  Additional file 3: Supplementary Table S2. Table S2: List of LLPS related annotation used in this paper

Genes (2265): AAAS, AARS1, AARS2, AARSD1, AASDHPPT, AATF, ABCE1, ABCF1, ABCF2, ABCF3, ABHD14B, ABL1, ABT1, ACACA, ACACB, ACADM, ACADVL, ACAT1, ACBD3, ACIN1, ACLY, ACO2, ACOT7, ACOT9, ACP1, ACSM3, ACTA1, ACTA2, ACTB, ACTBL2, ACTC1, ACTG1, ACTG2, ACTL6A, ACTN1, ACTN4, ACTR1A, ACTR3, ADAR, ADD1, ADD2, ADGRG4, ADH5, ADNP, ADRM1, ADSL, ADSS2, AFG2A, AFG2B, AFG3L2, AHCTF1, AHCY, AHNAK, AHSA1, AIDA, AIMP1, AIP, AK1, AK2, AKAP8L, AKR7A2, ALB, ALDH16A1, ALDH18A1, ALDH9A1, ALDOA, ALDOC, ALYREF, ANAPC2, ANAPC7, ANK1, ANKZF1, ANP32A, ANP32B, ANP32D, ANP32E, ANXA1, ANXA11, ANXA2, ANXA5, ANXA7, AP1G1, AP2A1, AP2A2, AP2B1, AP2M1, AP3B1, AP3M1, APEX1, API5, APOA1, APOBEC3C, APOE, APRT, AQR, ARAF, ARCN1, ARF1, ARF3, ARF4, ARF5, ARFGAP2, ARG1, ARGLU1, ARHGAP19, ARHGDIA, ARHGEF1, ARHGEF2, ARID1A, ARID3A, ARIH1, ARL3, ARL6IP4, ARPC4, ARPC4-TTLL3, ASCC3, ASH2L, ASNS, ATAD2, ATAD2B, ATAD3A, ATIC, ATP2A1, ATP2A2, ATP2A3, ATP5F1A, ATP5F1B, ATP5MF, ATP5MF-PTCD1, ATP5MG, ATP6V1A, ATP6V1C1, ATP6V1H, ATXN10, ATXN2L, AUP1, AURKA, AURKB, AZGP1, BAG2, BAG3, BANF1, BAZ1A, BAZ1B, BAZ2A, BCAS2, BCCIP, BCL2L2-PABPN1, BCLAF1, BCOR, BID, BIRC5, BKGD, BLK, BLM, BLVRA, BLVRB, BMS1, BOD1L1, BOP1, BPNT1, BPTF, BRAF, BRAT1, BRD1, BRD2, BRD3, BRD4, BRD8, BRIX1, BTK, BUB1B, BUB3, BUD13, BUD23, BUD31, BYSL, BZW1, BZW2, C11orf58, C11orf68, C12orf43, C1D, C1QBP, C1orf35, C8orf33, C9orf78, CAB39, CAB39L, CACYBP, CAD, CALM1, CALM2, CALM3, CALML5, CALR, CALU, CAND1, CANX, CAP1, CAP2, CAPN7, CAPRIN1, CAPZA1, CAPZA2, CAPZB, CARHSP1, CARNMT1, CASP12, CASP14, CASP6, CASP8AP2, CAST, CAT, CAVIN1, CAVIN2, CBFB, CBS, CBX1, CBX2, CBX3, CBX5, CBX8, CCAR1, CCAR2, CCDC12, CCDC124, CCDC137, CCDC47, CCDC6, CCDC71L, CCDC86, CCDC9, CCNB1, CCNL2, CCT2, CCT3, CCT4, CCT5, CCT6A, CCT7, CCT8, CD2BP2, CDC27, CDC37, CDC45, CDC5L, CDC73, CDCA2, CDCA5, CDCA8, CDK1, CDK11A, CDK11B, CDK12, CDK2, CDK20, CDK3, CDK5RAP1, CDK6, CDK7, CDSN, CDV3, CEBPZ, CENPB, CENPC, CENPF, CENPT, CENPV, CEP170, CETN2, CFDP1, CFL1, CFL2, CHAF1A, CHAF1B, CHAMP1, CHD1, CHD2, CHD3, CHD4, CHD5, CHD8, CHEK2, CHLSN, CHMP2A, CHMP4A, CHMP4B, CHORDC1, CHRAC1, CHTOP, CIAO2A, CIAPIN1, CILK1, CIRBP, CISD2, CKAP2, CKAP5, CKB, CLASP2, CLIC1, CLIC2, CLNS1A, CLPX, CLTA, CLTC, CLTCL1, CMAS, CMBL, CMPK1, CMTR1, CNDP2, CNOT1, CNTLN, COASY, COIL, COPA, COPB1, COPB2, COPE, COPG1, COPG2, COPS5, COPZ1, COQ6, CORO1C, CORO7, CORO7-PAM16, COTL1, COX5A, CPA4, CPNE3, CPSF1, CPSF3, CPSF6, CPSF7, CREB1, CRKL, CRNKL1, CS, CSDE1, CSE1L, CSK, CSNK1A1, CSNK2A1, CSNK2A3, CSTA, CSTB, CSTF1, CSTF2, CSTF3, CTBP1, CTCF, CTCFL, CTDSPL2, CTNNBL1, CTNND1, CTPS1, CTR9, CTSG, CTTN, CTU2, CUL1, CUL4A, CUL4B, CUL5, CUTA, CWC15, CWC22, CWF19L1, CYB5R3, CYCS, CYFIP1, CYFIP2, CYRIB, DAP3, DARS1, DAZAP1, DBNL, DCAF13, DCD, DCTN2, DCUN1D1, DCXR, DDB1, DDX1, DDX10, DDX17, DDX18, DDX19A, DDX19B, DDX21, DDX23, DDX24, DDX27, DDX31, DDX39A, DDX39B, DDX3X, DDX3Y, DDX4, DDX42, DDX46, DDX47, DDX49, DDX5, DDX50, DDX51, DDX52, DDX54, DDX55, DDX56, DDX6, DECR1, DEF6, DEK, DENR, DES, DFFA, DHCR7, DHX15, DHX16, DHX30, DHX33, DHX36, DHX37, DHX38, DHX8, DHX9, DIAPH1, DIDO1, DIMT1, DIS3, DKC1, DLAT, DLD, DLGAP5, DNAAF5, DNAJA1, DNAJA2, DNAJA3, DNAJB1, DNAJB11, DNAJB6, DNAJC17, DNAJC21, DNAJC7, DNAJC8, DNAJC9, DNM3, DNMT1, DNMT3B, DNTTIP2, DOHH, DONSON, DPF2, DPM1, DPP3, DPY30, DR1, DRAP1, DRG1, DRG2, DSC1, DSG1, DUT, DYNC1H1, DYNC1I2, DYNC1LI1, DYNLL1, DYNLL2, EBNA1BP2, ECH1, ECPAS, EDC3, EDC4, EDF1, EED, EEF1A1, EEF1A2, EEF1B2, EEF1D, EEF1E1, EEF1G, EEF2, EFTUD2, EHD1, EHMT1, EHMT2, EIF1, EIF1AD, EIF1AX, EIF1AY, EIF1B, EIF2A, EIF2AK2, EIF2B3, EIF2B4, EIF2B5, EIF2D, EIF2S1, EIF2S2, EIF2S3, EIF3A, EIF3B, EIF3C, EIF3CL, EIF3D, EIF3E, EIF3F, EIF3G, EIF3H, EIF3I, EIF3J, EIF3K, EIF3L, EIF3M, EIF4A1, EIF4A2, EIF4A3, EIF4B, EIF4G1, EIF4G2, EIF4G3, EIF4H, EIF5, EIF5A, EIF5AL1, EIF5B, EIF6, ELAC2, ELAVL1, ELF1, ELP3, EMD, EMG1, ENO1, ENO2, ENO3, ENSA, ENY2, EPB41, EPPK1, EPRS1, ERCC2, ERCC3, ERH, ERI1, ESD, ESF1, ESS2, ESYT1, ESYT2, ETF1, ETFA, ETFB, EWSR1, EXOC3, EXOC5, EXOSC10, EXOSC2, EXOSC4, EXOSC6, EXOSC7, EXOSC8, EXOSC9, EZH2, EZR, F2, F5, FABP5, FAM50A, FANCD2, FANCI, FARSA, FARSB, FASN, FASTKD4, FAU, FBL, FBXO22, FDX1, FDXR, FEN1, FERMT3, FGB, FGFR1, FGFR2, FGFR3, FGFR4, FGG, FGR, FH, FHL3, FHOD1, FIGNL1, FIP1L1, FKBP1A, FKBP3, FKBP4, FKBP5, FKBP8, FLG, FLG2, FLII, FLNA, FLNB, FLNC, FLYWCH2, FMC1-LUC7L2, FMR1, FRG1, FSCN1, FTSJ3, FUBP1, FUBP3, FUS, FXR1, FXR2, FYN, G3BP1, G3BP2, G6PD, GALK1, GANAB, GAPDH, GAPVD1, GAR1, GART, GATA1, GATAD2A, GATAD2B, GATD3, GCAT, GCLM, GCN1, GDI1, GDI2, GEMIN5, GFAP, GFI1B, GFM1, GGCT, GINS1, GINS3, GINS4, GLMN, GLO1, GLRX3, GLRX5, GLUD1, GLUD2, GLYR1, GMNN, GMPPA, GMPS, GNB1, GNB2, GNB3, GNB4, GNL2, GNL3, GNL3L, GOLPH3, GOT1, GOT2, GPAA1, GPALPP1, GPATCH4, GPI, GPKOW, GPR142, GPS1, GPX4, GRB10, GRB2, GRHPR, GRWD1, GSE1, GSN, GSR, GSTK1, GSTO1, GSTP1, GTF2A1, GTF2E1, GTF2E2, GTF2F1, GTF2F2, GTF2H4, GTF2I, GTF3C1, GTF3C2, GTF3C3, GTF3C4, GTF3C5, GTPBP4, H1-1, H1-10, H1-2, H1-3, H1-4, H1-5, H1-6, H2AC1, H2AC11, H2AC12, H2AC13, H2AC14, H2AC15, H2AC16, H2AC17, H2AC18, H2AC19, H2AC20, H2AC21, H2AC25, H2AC4, H2AC6, H2AC7, H2AC8, H2AJ, H2AX, H2AZ1, H2AZ2, H2BC1, H2BC11, H2BC12, H2BC13, H2BC14, H2BC15, H2BC17, H2BC18, H2BC21, H2BC26, H2BC3, H2BC5, H2BC9, H3-3A, H3-3B, H3-4, H3-5, H3C1, H3C10, H3C11, H3C12, H3C13, H3C14, H3C15, H3C2, H3C3, H3C4, H3C6, H3C7, H3C8, H4C1, H4C11, H4C12, H4C13, H4C14, H4C15, H4C16, H4C2, H4C3, H4C4, H4C5, H4C6, H4C8, H4C9, HACD3, HADHA, HADHB, HARS1, HARS2, HAT1, HBA1, HBA2, HBB, HBD, HBE1, HBG1, HBG2, HBS1L, HBZ, HCFC1, HCK, HDAC1, HDAC2, HDDC2, HDGF, HDGFL2, HDGFL3, HDHD5, HDLBP, HEATR1, HEBP2, HELLS, HEMGN, HEXIM1, HGH1, HIC2, HIRA, HIRIP3, HK1, HK2, HMBS, HMG20A, HMGA1, HMGB1, HMGB2, HMGB3, HMGN1, HMGN2, HMGN3, HMGN5, HMMR, HNRNPA0, HNRNPA1, HNRNPA1L2, HNRNPA2B1, HNRNPA3, HNRNPAB, HNRNPC, HNRNPCL1, HNRNPCL2, HNRNPD, HNRNPDL, HNRNPF, HNRNPH1, HNRNPH2, HNRNPH3, HNRNPK, HNRNPL, HNRNPLL, HNRNPM, HNRNPR, HNRNPU, HNRNPUL1, HNRNPUL2, HP1BP3, HPF1, HPRT1, HPX, HRNR, HSD17B10, HSD17B11, HSP90AA1, HSP90AB1, HSP90B1, HSPA1A, HSPA1B, HSPA1L, HSPA2, HSPA4, HSPA4L, HSPA5, HSPA6, HSPA8, HSPA9, HSPB1, HSPD1, HSPE1, HSPH1, HTATSF1, HUWE1, HYOU1, IARS1, IDH1, IDH2, IDH3A, IDH3B, IFT25, IGBP1, IGF2BP1, IGF2BP2, IGF2BP3, IGLL5, IK, IL9, ILF2, ILF3, IMMT, IMP3, IMP4, IMPDH2, INCENP, ING1, INO80C, INTS1, INTS11, INTS3, INTS7, IPO5, IPO7, IPO8, IQGAP1, IRF2BP1, ISOC1, ISYNA1, ITGB3BP, IWS1, JMJD6, JPT1, JUND, KARS1, KAT7, KDM1A, KDM1B, KDM2A, KDM2B, KDM3B, KDM5B, KDM5C, KHDRBS1, KHDRBS2, KHDRBS3, KHSRP, KIAA1210, KIF20A, KIF22, KIF23, KIF2A, KIF2B, KIF2C, KIF4A, KIF4B, KIFC1, KLHDC4, KMT2A, KMT2B, KMT5C, KNOP1, KNSTRN, KPNA2, KPNA5, KPNA6, KPNB1, KRI1, KRR1, KRT1, KRT10, KRT12, KRT13, KRT14, KRT15, KRT16, KRT17, KRT18, KRT19, KRT2, KRT20, KRT222, KRT24, KRT25, KRT26, KRT27, KRT28, KRT3, KRT31, KRT32, KRT33B, KRT35, KRT4, KRT5, KRT6A, KRT6B, KRT6C, KRT7, KRT71, KRT72, KRT73, KRT74, KRT75, KRT76, KRT77, KRT78, KRT79, KRT8, KRT80, KRT84, KRT9, KRTCAP2, KTN1, LAMA3, LARP4B, LARP7, LARS1, LARS2, LAS1L, LASP1, LBR, LCK, LCN1, LCP1, LDAH, LDB1, LDHA, LDHAL6A, LDHB, LDHC, LEMD2, LEMD3, LEO1, LETM1, LGALS1, LIG1, LIG3, LIN28B, LLPH, LMNA, LMNB1, LMNB2, LONP1, LRIF1, LRP1, LRPPRC, LRRC40, LRRC47, LRRC59, LRWD1, LSM1, LSM12, LSM14B, LSM2, LSM3, LSM5, LSM6, LTA4H, LTF, LTV1, LUC7L, LUC7L2, LUC7L3, LYAR, LYN, LYPD2, LYPLA1, LYPLAL1, LYZ, LZIC, MACROD1, MACROH2A1, MACROH2A2, MAD2L1, MAFG, MAGEA9, MAGEA9B, MAGEB1, MAGEB10, MAGEB2, MAGEB4, MAGEC1, MAGEC2, MAGOH, MAGOHB, MAK, MAK16, MAP3K4, MAP4, MAP4K4, MAPKAPK2, MAPRE2, MARCKSL1, MARK1, MARK3, MAT2A, MATR3, MAX, MBD1, MBD3, MBOAT7, MCCC1, MCCC2, MCM2, MCM3, MCM3AP, MCM4, MCM5, MCM6, MCM7, MCTS1, MDC1, MDH1, MDH2, MDN1, MEAF6, MECP2, MED1, MEN1, MEPCE, METTL1, METTL16, MFAP1, MGA, MGST2, MIF, MINK1, MKI67, MKRN2, MMS19, MNAT1, MND1, MORC3, MORF4L1, MORF4L2, MOV10, MPG, MPHOSPH10, MPP1, MPST, MRE11, MRGBP, MRPL12, MRPS14, MRPS22, MRTO4, MSH2, MSH6, MSN, MTA1, MTA2, MTA3, MTDH, MTF2, MTHFD1, MTHFD1L, MTHFD2, MTIF2, MTPAP, MTPN, MTREX, MTX1, MYBBP1A, MYC, MYH10, MYH9, MYL12A, MYL12B, MYL4, MYLK2, MYLK3, MYLK4, MYO18A, NAA15, NAA38, NAA40, NACA, NAE1, NAMPT, NANS, NAP1L1, NAP1L4, NAPA, NAPG, NARS1, NASP, NAT10, NBN, NCAPD2, NCAPG, NCAPH, NCBP1, NCBP2, NCBP3, NCDN, NDC80, NDUFA6, NDUFAF2, NDUFS2, NDUFS3, NDUFV2, NDUFV3, NECAP2, NEFH, NELFA, NELFB, NELFCD, NELFE, NFATC2IP, NFE2, NFYA, NFYB, NGDN, NHERF1, NHLRC2, NHP2, NIFK, NIP7, NIPBL, NKAP, NKAPD1, NKAPL, NKRF, NLE1, NLN, NMD3, NME1, NME1-NME2, NME2, NMT1, NOB1, NOC2L, NOC3L, NOC4L, NOL10, NOL11, NOL6, NOL7, NOL9, NOLC1, NOM1, NOMO1, NOMO2, NOMO3, NONO, NOP10, NOP14, NOP16, NOP2, NOP53, NOP56, NOP58, NOP9, NPEPPS, NPM1, NPM3, NRF1, NRM, NSA2, NSD2, NSD3, NSF, NSFL1C, NSL1, NSMCE4A, NSUN2, NSUN5, NT5DC2, NTHL1, NTMT1, NTPCR, NUB1, NUBP1, NUCKS1, NUCLEOLIN, NUDC, NUDCD2, NUDT21, NUDT5, NUFIP2, NUMA1, NUP107, NUP133, NUP153, NUP155, NUP160, NUP188, NUP205, NUP210, NUP214, NUP35, NUP43, NUP62, NUP93, NUP98, NUSAP1, NVL, NXF1, OAT, OCIAD1, OGFOD1, OLA1, ORC2, ORC3, ORC4, ORC5, OSGEP, OSTC, OTUB1, OXSR1, P4HB, PA2G4, PABPC1, PABPC1L, PABPC1L2A, PABPC1L2B, PABPC3, PABPC4, PABPN1, PAF1, PAFAH1B2, PAFAH1B3, PAGE1, PAICS, PAK1, PAK1IP1, PAK2, PAK3, PAPOLA, PAPSS1, PARK7, PARN, PARP1, PAXX, PBK, PBRM1, PC, PCBP1, PCBP2, PCBP3, PCCB, PCK1, PCK2, PCLO, PCMT1, PCNA, PCNP, PCYT2, PDAP1, PDCD10, PDCD11, PDCD2, PDCD4, PDCD5, PDCD6IP, PDHA1, PDIA3, PDIA6, PDLIM1, PDLIM5, PDLIM7, PDS5A, PDS5B, PEBP1, PEDS1-UBE2V1, PELP1, PES1, PFAS, PFDN1, PFDN2, PFKL, PFN1, PGAM1, PGAM2, PGAM5, PGD, PGK1, PGRMC1, PHB1, PHB2, PHC2, PHF6, PHF8, PHGDH, PHIP, PICALM, PIN1, PIN4, PINX1, PIP, PITHD1, PKLR, PKM, PKMYT1, PKP3, PLCG1, PLEC, PLIN3, PLK1, PLRG1, PLS1, PLS3, PMPCA, PMPCB, PNISR, PNN, PNO1, PNP, POGZ, POLD1, POLD2, POLDIP2, POLDIP3, POLE, POLE3, POLE4, POLG, POLR1A, POLR1B, POLR1C, POLR1D, POLR1E, POLR1G, POLR2A, POLR2B, POLR2C, POLR2E, POLR2G, POLR2H, POLR2L, POP1, POTEE, POTEF, POTEI, POTEJ, PPA1, PPA2, PPAN, PPAN-P2RY11, PPIA, PPIAL4A, PPIAL4C, PPIAL4D, PPIAL4E, PPIAL4F, PPIAL4G, PPID, PPIF, PPIG, PPIH, PPIL2, PPIL4, PPM1F, PPM1G, PPME1, PPP1CA, PPP1CB, PPP1CC, PPP1R10, PPP1R14B, PPP1R7, PPP1R8, PPP2CA, PPP2CB, PPP2R1A, PPP2R1B, PPP2R5C, PPP2R5D, PPWD1, PQBP1, PRC1, PRDM1, PRDX1, PRDX2, PRDX3, PRDX4, PRDX5, PRDX6, PREP, PRIM1, PRIM2, PRKAR2B, PRKCSH, PRKDC, PRMT1, PRMT3, PRMT5, PRMT6, PRMT8, PRP4K, PRPF19, PRPF3, PRPF31, PRPF38A, PRPF4, PRPF40A, PRPF6, PRPF8, PRPH, PRRC2A, PRRC2C, PSAT1, PSIP1, PSMA1, PSMA2, PSMA3, PSMA4, PSMA5, PSMA6, PSMA7, PSMA8, PSMB1, PSMB3, PSMB5, PSMC1, PSMC2, PSMC3, PSMC3IP, PSMC4, PSMC5, PSMC6, PSMD1, PSMD11, PSMD12, PSMD13, PSMD14, PSMD2, PSMD3, PSMD4, PSMD5, PSMD6, PSMD7, PSMD8, PSME1, PSME3, PSME3IP1, PSME4, PSMG1, PSPC1, PTBP1, PTBP2, PTBP3, PTCD3, PTGES3, PTGES3L-AARSD1, PTMA, PTMS, PTPN1, PTTG1, PUF60, PUM1, PUM3, PUS1, PUS7, PWP2, PXYLP1, PYCR1, PYCR2, PYM1, QKI, RAB10, RAB11A, RAB11B, RAB15, RAB1A, RAB1B, RAB2A, RAB35, RAB3GAP2, RAB3IL1, RAB5A, RAB5B, RAB5C, RAB7A, RACGAP1, RACK1, RAD18, RAD21, RAD23A, RAD23B, RAD50, RAF1, RALY, RALYL, RAMAC, RAN, RANBP1, RANBP2, RANBP3, RANBP9, RANGAP1, RARS1, RAVER1, RB1, RBBP4, RBBP5, RBBP7, RBIS, RBM10, RBM12, RBM12B, RBM14, RBM14-RBM4, RBM15, RBM17, RBM19, RBM25, RBM28, RBM33, RBM34, RBM39, RBM4, RBM42, RBM4B, RBM6, RBM7, RBM8A, RBMX, RBMXL1, RBMXL2, RBMXL3, RCC1, RCC2, RCL1, RCOR1, RCOR3, RDX, RECQL, REPIN1, REXO2, REXO4, RFC1, RFC2, RFC3, RFC4, RFC5, RGPD1, RGPD2, RGPD3, RGPD4, RGPD5, RGPD6, RGPD8, RHAG, RHOG, RIF1, RING1, RIOX1, RNASEH2C, RNF114, RNF126, RNF2, RNF20, RNH1, RNMT, RNPEP, RNPS1, RO60, RPA1, RPA2, RPF1, RPF2, RPL10, RPL10A, RPL10L, RPL11, RPL12, RPL13, RPL13A, RPL14, RPL15, RPL17, RPL17-C18orf32, RPL18, RPL18A, RPL19, RPL21, RPL22, RPL23, RPL23A, RPL24, RPL26, RPL26L1, RPL27, RPL27A, RPL28, RPL29, RPL3, RPL30, RPL31, RPL32, RPL34, RPL35, RPL35A, RPL36, RPL36A, RPL36A-HNRNPH2, RPL36AL, RPL38, RPL4, RPL5, RPL6, RPL7, RPL7A, RPL7L1, RPL8, RPL9, RPLP0, RPLP1, RPLP2, RPN1, RPN2, RPP30, RPRD1A, RPRD1B, RPS10, RPS10-NUDT3, RPS11, RPS12, RPS13, RPS14, RPS15, RPS15A, RPS16, RPS17, RPS18, RPS19, RPS19BP1, RPS2, RPS20, RPS21, RPS23, RPS24, RPS25, RPS26, RPS27, RPS27A, RPS27L, RPS28, RPS3, RPS3A, RPS4X, RPS4Y2, RPS5, RPS6, RPS6KA2, RPS6KA3, RPS7, RPS8, RPS9, RPSA, RREB1, RRM1, RRP1, RRP12, RRP15, RRP1B, RRP36, RRP8, RRP9, RRS1, RSF1, RSL1D1, RSRC1, RTCA, RTCB, RTF1, RTN4, RTRAF, RUNX1, RUVBL1, RUVBL2, RWDD4, RYBP, S100A11, S100A7, S100A7A, S100A8, S100A9, SAAL1, SACK1A, SACM1L, SAE1, SAFB, SAFB2, SALL2, SAMD1, SAMHD1, SAMSN1, SAP18, SAP30, SAP30BP, SAR1A, SAR1B, SARNP, SART1, SART3, SBDS, SBNO1, SBSN, SCAF1, SCAF11, SCAF4, SCFD1, SCGB1D2, SCML2, SCOC, SDHB, SEC11A, SEC13, SEC22B, SEC23B, SEC24B, SEC24C, SEC31A, SEC61B, SEC63, SEH1L, SELENOH, SENP3, SEPTIN11, SEPTIN6, SEPTIN8, SERBP1, SERPINA1, SERPINB1, SERPINB12, SERPINB3, SERPINB4, SERPINB6, SERPINB9, SERPINH1, SESN2, SET, SETD1A, SF1, SF3A1, SF3A3, SF3B1, SF3B2, SF3B3, SF3B4, SF3B6, SFN, SFPQ, SH3BGRL, SH3BGRL3, SHMT2, SIN3A, SKA1, SKIC8, SKP1, SLC25A3, SLC25A4, SLC25A5, SLC25A6, SLC4A1AP, SLC52A1, SLIRP, SLTM, SLU7, SLX9, SMARCA1, SMARCA2, SMARCA4, SMARCA5, SMARCB1, SMARCC1, SMARCC2, SMARCD2, SMARCE1, SMC1A, SMC2, SMC3, SMC4, SMC5, SMCHD1, SMNDC1, SMU1, SNAP23, SNAP29, SNCG, SND1, SNRNP200, SNRNP40, SNRNP70, SNRPA, SNRPA1, SNRPB, SNRPB2, SNRPC, SNRPD1, SNRPD2, SNRPD3, SNRPE, SNRPF, SNRPG, SNRPN, SNU13, SNW1, SNX1, SNX3, SNX5, SNX9, SOD1, SP1, SP100, SP140L, SPAG7, SPART, SPEN, SPOUT1, SPR, SPTY2D1, SQLE, SRBD1, SRCAP, SREK1, SRFBP1, SRI, SRM, SRP14, SRP68, SRP72, SRP9, SRPRA, SRPRB, SRRM1, SRRM2, SRRT, SRSF1, SRSF10, SRSF11, SRSF2, SRSF3, SRSF4, SRSF5, SRSF6, SRSF7, SRSF8, SRSF9, SSB, SSBP1, SSR1, SSR3, SSRP1, SSU72, SSX1, ST13, STAG1, STAG2, STAT1, STAT2, STAT3, STAT5A, STAT5B, STAU1, STEEP1, STIM1, STIP1, STK24, STK25, STK26, STMN1, STMN2, STOML2, STRAP, STRBP, STRN, STT3A, STUB1, STXBP2, SUB1, SUCLA2, SUCLG2, SUGP1, SUGP2, SUGT1, SUMO1, SUMO2, SUMO3, SUMO4, SUN1, SUN2, SUPT16H, SUPT5H, SUPT6H, SUPV3L1, SURF2, SURF6, SUV39H1, SUZ12, SYMPK, SYNCRIP, SYT9, TAF15, TAF6, TAF7, TAGLN2, TAGLN3, TALDO1, TAMM41, TARDBP, TARS1, TARS2, TBC1D15, TBCA, TBCD, TBL1XR1, TBL2, TBL3, TBP, TBPL1, TBPL2, TCEA1, TCERG1, TCF20, TCOF1, TCP1, TDP2, TECR, TEFM, TERF2, TERF2IP, TEX10, TF, TFAM, TFAP4, TFB1M, THADA, THAP11, THOC1, THOC2, THOC6, THRAP3, THUMPD1, THUMPD3, THYN1, TIA1, TIAL1, TIMELESS, TIMM44, TKT, TLE3, TLN1, TMA16, TMEM214, TMEM33, TMPO, TMSB4X, TMX1, TNIK, TNPO1, TNPO2, TNPO3, TOE1, TOMM34, TOP1, TOP1MT, TOP2A, TOP2B, TOPBP1, TOR1AIP1, TOX4, TP53BP1, TP53RK, TPD52L2, TPI1, TPM1, TPM2, TPM3, TPM4, TPR, TPX2, TRA2A, TRA2B, TRAP1, TRAPPC3, TRIM25, TRIM27, TRIM28, TRIM33, TRIP12, TRIP13, TRIR, TRMT1, TRMT112, TRMT1L, TRMT2A, TRMT5, TRNT1, TSFM, TSHZ1, TSLIG3A, TSLIG3B, TSN, TSR1, TTC27, TTC4, TTF2, TTI1, TTLL12, TUBA1A, TUBA1B, TUBA1C, TUBA3C, TUBA3D, TUBA3E, TUBA4A, TUBA8, TUBAL3, TUBB, TUBB1, TUBB2A, TUBB2B, TUBB3, TUBB4A, TUBB4B, TUBB6, TUBB8, TUBGCP4, TUFM, TWF2, TXN, TXNDC17, TXNL1, TYMS, U2AF1, U2AF1L4, U2AF2, U2SURP, UAP1, UBA1, UBA2, UBA52, UBAC1, UBAP2L, UBB, UBC, UBE2I, UBE2K, UBE2L3, UBE2M, UBE2N, UBE2NL, UBE2S, UBE2V1, UBE3A, UBQLN2, UBQLN4, UBR4, UBR5, UBR7, UBTF, UBXN1, UBXN7, UCHL3, UCHL5, UCK2, UFD1, UGDH, UGGT2, UHRF1, UMPS, UNC13D, UNC45A, UPF1, UPF3B, UQCRC1, UQCRC2, URB1, UROD, USF1, USO1, USP10, USP14, USP24, USP3, USP36, USP39, USP48, USP5, USP7, USP9X, UTP11, UTP14A, UTP15, UTP18, UTP20, UTP25, UTP4, UTP6, VAPA, VAPB, VARS1, VASP, VCL, VCP, VDAC2, VDAC3, VIM, VIRMA, VPS26A, VPS35, VPS4A, VPS4B, VRK1, VTA1, VTN, WARS1, WBP11, WDHD1, WDR1, WDR12, WDR26, WDR3, WDR36, WDR4, WDR43, WDR46, WDR5, WDR55, WDR70, WDR74, WDR75, WDR76, WDR82, WIZ, WRN, WT1, WTAP, XIRP2, XPC, XPNPEP3, XPO1, XPO5, XPO6, XPO7, XPOT, XRCC1, XRCC5, XRCC6, XRN2, YARS1, YBX1, YBX2, YBX3, YES1, YOD1, YTHDC1, YWHAB, YWHAE, YWHAG, YWHAH, YWHAQ, YWHAZ, ZBTB11, ZC3H11A, ZC3H13, ZC3H14, ZC3H15, ZC3H18, ZC3H4, ZC3HAV1, ZC3HC1, ZCCHC10, ZCCHC8, ZCCHC9, ZFR, ZFX, ZFY, ZG16B, ZMYM3, ZMYM4, ZMYND8, ZNF148, ZNF207, ZNF22, ZNF227, ZNF280C, ZNF281, ZNF326, ZNF346, ZNF428, ZNF512, ZNF592, ZNF593, ZNF638, ZNF740, ZNF787, ZNF800, ZPR1, ZRANB2, ZW10, ZWINT
Column: 13059_2021_2456_MOESM2_ESM.xlsx-condition_1_1_6-HD-1-Unnamed_0
Caption: and after 1,6-HD treatment, we defined an anti-1,6-HD index of chromatin-associated proteins (AICAP) (Fig. **2**)  Additional file 2: Supplementary Table S1. Table S1. List of AICAP values for Hi-MS captured chromatin-associated proteins. The list contains 1,6-HD and 2,5-HD treatment MS data. 1,6-HD treatment MS data were prepared using 2 conditions (sheet 1,6-HD-1 and 1,6-HD-2). More proteins were obtained using condition 2, so the MS data used in all figures were form condition 2. 2,5-HD treatment experiment was conducted under condition2

Paper: PMC8369651
